Gene lists read by software from the paper's tables and supplementary files (Rummagene). Names were converted to human gene symbols, whatever the organism studied; row order is not kept.

Genes (33): APC AURKA AURKAIP1 AURKB BDNF BIRC5 BUB3 CENPP CHFR DCTN1 DCTN2 DNAH1 DNAH14 DNAH17 DNAH7 DYNC1H1 DYNC1I1 HAP1 IPO13 IPO5 KIF26A KIF5A KIF5C KLC1 KPNA1 KPNA6 MAD1L1 MAD2L2 NUMA1 PTTG1 RAB5A TUBB VIM
Column: supp_bgw018_Copy_of_Supplementary_Table12.xlsx-Sheet1-Unnamed_3
Caption: Supplementary Data

Genes (16): APC CSNK1A1 CTNNBIP1 DVL2 FZD1 FZD10 FZD2 FZD5 FZD7 FZD8 GSK3B LRP1 LRP12 LRP2 LRP4 LRP5
Column: supp_bgw018_Copy_of_Supplementary_Table14.xlsx-Sheet1-Unnamed_2
Caption: Supplementary Data

Genes (596): AAK1 ABCA8 ABCA9 ABHD17C ABHD6 ABLIM3 ACO2 ACVR2B ADAM19 ADARB2 ADCY6 ADGRA1 AGBL1 AHR AIMP2 AKAP1 AKAP10 AKAP11 ALB ALDOA ANAPC16 ANK3 ANKRD11 ANKRD13B ANKRD45 ANKS1A ANKS3 ANO10 ANP32A AOPEP AP2A2 AP3B1 ARFGEF3 ARHGAP10 ARHGAP12 ARHGAP18 ARHGAP22 ARHGEF10L ARHGEF3 ARID5A ARL8A ARSI ARSJ ARV1 ASAP1 ASCL1 ASPSCR1 ATAD2B ATP6V0C ATP8B1 ATPSCKMT AXIN2 B3GLCT BAHD1 BANF2 BAZ2B BCAR3 BCL2 BCL2L15 BCO1 BEST3 BIN3 BMPER BRSK2 BTG2 BTNL3 C11orf87 C11orf91 C6orf62 C9orf152 CA14 CACHD1 CACNA2D3 CAPZB CARMIL1 CASZ1 CBARP CBLN4 CCDC85C CCDC88C CCSER2 CDC42BPB CDH4 CDK14 CDK2AP1 CDK5R2 CDKAL1 CEP128 CEP68 CEP72 CFAP46 CHCHD6 CHD7 CHD9 CHL1 CHMP7 CHN2 CHST10 CHST3 CHTOP CLCN1 CLDN22 CLDN9 CLEC3B CNKSR3 CNOT6L COBL COL23A1 COL4A1 COPS3 COTL1 COX10 CPD CPEB3 CPLX1 CPLX3 CPNE5 CR1L CRACR2B CRADD CRAMP1 CRIP2 CRLF3 CRTAC1 CRYL1 CTNNAL1 CUL3 CWC27 CXXC5 CYP27C1 CYP8B1 CYSTM1 CYTIP DAP DCAF4L2 DCK DCTN2 DDX6 DENND2A DENND2D DENND3 DENND5A DEPTOR DESI2 DHX32 DIP2B DIP2C DIXDC1 DKK4 DLG5 DNAH7 DNAJC3 DOCK7 DPH6 DUSP5 DYNC1H1 EDRF1 EEF1A2 EGF EHF ELFN2 ELL EMP2 ENTPD3 EPC1 EPHA1 EPHB3 EPHX1 ERC2 ERGIC1 ESYT2 EVA1A FA2H FAM53B FAN1 FAT1 FBP2 FBRSL1 FBXL18 FBXL7 FBXO46 FDFT1 FGD6 FHAD1 FHIP1A FHL2 FITM1 FLOT2 FMNL2 FNIP2 FOXJ2 FOXK1 FOXN1 GABRA4 GALNT9 GAS7 GATA5 GATB GCLC GCSAML GET4 GFPT1 GGACT GGT1 GINS4 GJC2 GLCE GLIS1 GMDS GNA11 GNAT2 GNB1 GNG12 GOLPH3 GORASP2 GPR15 GPR160 GPR25 GPR37L1 GPR39 GRHL2 GRK2 GRK5 GSAP GTF2F2 GTF2H5 HABP4 HCN2 HCRTR2 HDAC4 HDLBP HERC1 HEY2 HHEX HIP1 HLCS HMCN1 HMG20A HOXA3 HOXB3 HOXC13 HSF1 HTRA1 HTT ICAM1 IFT140 IGF1R IGF2BP3 IHH IKZF4 IMPG1 INPP5A IQGAP1 IQGAP2 IRF2 IRX5 ITGB8 ITPR2 ITPR3 JAK2 JARID2 KCNE3 KCNH3 KCNJ12 KCTD16 KCTD9 KIAA0825 KLF13 KLF4 KLHL25 KLHL29 KLHL33 KSR1 L3MBTL2 LCA5L LENG8 LIME1 LIN7C LMAN1 LMCD1 LMF1 LPAR3 LPCAT1 LPIN1 LRIG1 LRP1 LRP5 LRRC14B LRRC55 LRRC59 LSAMP LSM12 LTBP2 LTC4S LVRN MACO1 MACROD1 MAML3 MAN1C1 MAP3K13 MAP3K5 MAPK12 MBOAT2 MED13L MEGF6 MEIS1 MFSD6 MGAT5 MIMS2 MRPL58 MRPS17 MTA1 MTCL1 MTMR12 MTMR7 MTURN MUC6 MYADML2 MYH7B MYLIP MYO10 MYO5C MYT1L NADK NAP1L4 NAPA NAV1 NAXD NDST1 NEDD9 NEIL3 NFIA NFIX NHLRC4 NHSL1 NHSL3 NMD3 NME5 NPM2 NR2C2 NRN1L NTF3 NTHL1 NUCB2 NUCKS1 NUMA1 NXN NXPH2 OAT ONECUT3 P4HB PADI4 PAQR7 PARD3 PBX4 PCBD2 PCSK2 PDE3A PDZD2 PEA15 PEAK3 PER2 PEX3 PFKP PHACTR1 PHC2 PHF12 PHKG1 PIGL PIGR PIK3C2G PIK3R2 PIPOX PITPNA PKD1L3 PLA2G3 PLEKHA7 PLXNA4 PPIL4 PPL PPP2R2C PRAG1 PRDM5 PREP PRICKLE2 PRKAB1 PROZ PRR16 PRR18 PRRG2 PRXL2C PTCD2 PTEN PTGER2 PTPN14 PTPRG PUS7 PXDC1 PYCR2 RAB15 RAB3GAP1 RAB3GAP2 RAB40C RAI1 RARRES2 RCL1 REEP3 RFC1 RFLNA RGMB RGS1 RILP RIPK1 RNF130 RNF144B RNF217 ROR2 RORA RPH3AL RPN1 RPS6KA2 RTN4RL1 RUFY3 RUSC2 RXRA SAMTOR SBF2 SCARA3 SCARA5 SCD5 SCFD2 SCUBE3 SDC3 SDR16C5 SELE SELENOW SEMA3C SERGEF SERPINA3 SETD2 SGCB SGK1 SH2D4A SH3PXD2A SH3PXD2B SH3RF1 SH3RF2 SH3RF3 SH3TC1 SHFL SIAH2 SLC12A2 SLC17A9 SLC20A2 SLC22A4 SLC25A12 SLC25A33 SLC38A2 SLC41A1 SLC41A2 SLC43A1 SLC43A2 SLC45A3 SLC51B SLC60A1 SLC67A2 SLC7A11 SLC9A1 SLC9A2 SLC9A3 SLC9C2 SLIT3 SMAD4 SMAD7 SMC5 SMCO4 SMPD3 SNCAIP SND1 SNN SNX10 SNX24 SOCS2 SORBS2 SOX13 SP4 SPC24 SPON1 SRFBP1 SRGAP1 SRPK2 SRRM1 SSH2 STC2 STK32C STK38L SUCLG2 SUFU SUSD6 SYNE3 SYNGAP1 SYNJ2 SYT7 TACC3 TADA2B TAF3 TAMM41 TANGO6 TAOK3 TBC1D12 TBC1D16 TBCD TCAF1 TEAD1 TEC TENM4 TENT5B TENT5C TGFB3 TGFBR3 TICRR TIGIT TK2 TLR1 TMEM167B TMEM170A TMEM175 TMEM184B TMEM185B TMEM212 TMEM220 TMEM229A TMPRSS5 TNFRSF11A TNFSF18 TNFSF4 TNS3 TOLLIP TOP2B TOX TPH2 TPPP TPRG1 TRAF7 TRAM2 TRAP1 TRIB3 TRIM8 TRPM4 TSHZ1 TTC33 TTC7B TTC9 TTLL12 TTLL5 TTYH3 TXNDC11 UBR4 UCP2 UNC119B UNC5B UNKL USP36 USP40 USP54 UVRAG VANGL1 VDAC1 VTCN1 WDFY3 WDFY4 WNT9A WWC2 WWOX XAB2 XPO6 XXYLT1 XYLT1 ZBTB38 ZC3H18 ZCCHC14 ZCCHC24 ZFAND3 ZFPM1 ZFPM2 ZFYVE21 ZKSCAN1 ZMIZ1 ZNF318 ZNF516 ZNF536 ZNF704 ZNF710 ZNRF3 ZYG11B ZZEF1
Column: supp_bgw018_Copy_of_Supplementary_Table5.xlsx-Sheet1-Unnamed_19
Caption: Supplementary Data

Genes (261): ACER2 ACVR1 ACY1 ADAM12 ADAM19 ADAM23 ADAMTS1 ADAMTS14 ADAMTS18 ADAMTS2 ADAMTS3 ADAMTS5 ADAMTSL3 ADHFE1 ADTRP AGTR1 AJAP1 AKAP12 ALK ALPL ANPEP ANXA13 ANXA4 AP2B1 APC APOBEC1 ARHGAP24 ARPC1B ASB13 ASPA ASTN2 BATF BCAS1 BDNF BMP6 BTBD3 C5AR2 C7 CA8 CACNA1D CACNB2 CCNA1 CCRL2 CD1D CD300LF CD40 CD8A CDH11 CDH13 CDH17 CDH2 CDH8 CDH9 CDHR1 CDKN2A CHRNA3 CLCA1 CLDN15 CLDN18 CLIC6 CNR2 COL5A1 CTSE CUX2 CXCL1 CYSLTR1 DDC DIO3 DLK1 DMBT1 DMRT1 DNALI1 ENPP6 EPHA3 EPS8L3 ERICH5 ESR1 ETNK1 EYA4 F3 FBP2 FGD4 FGF5 FLT1 FOXF2 FRZB FTCD FUT4 GBX2 GDA GIMAP2 GNA12 GOLT1A GPR160 GPX3 GPX7 GSC2 GSTM2 HOXD1 HPCAL1 HS3ST2 HSD17B6 IFNA2 IGF2BP2 IGFBP7 IRAG2 IRX4 IYD KCNA1 KCNA6 KCNAB3 KCNB2 KCNE2 KCNG1 KCNIP1 KCNJ15 KCNJ8 KCNK10 KCNK9 KCNMA1 KCNN2 KCNQ2 KCNQ3 KCNQ5 KCNT2 KCNV1 KCTD14 KCTD8 KIF25 KRT5 LACTB2 LAMA1 LAMA4 LAMC1 LEFTY1 LGALS4 MACIR MGMT MIA MLF1 MLN MLPH MMP2 MN1 MOGAT2 MOS MSMB MX2 MYO1A MYOD1 NAPEPLD NEFL NELL1 NME5 NMUR2 NOL10 NOSTRIN NOX1 NPY NR0B2 NR2C1 NRG1 NT5E NTRK3 ODC1 P2RY10 PAFAH2 PALM2AKAP2 PAX1 PCDH11Y PCDH17 PCDH9 PCDHGC4 PCK1 PDE4D PENK PF4 PIEZO2 PIGR PLAAT2 PLAAT5 PLEKHA6 PODXL POMC PPP1R14D PROC PRR15L PRSS8 PTGDR PTPRT PTX3 RBP1 REG1A RET RGR RIMBP2 RNASE1 RNF103 RNF157 RPRM SEPHS2 SERPINE1 SEZ6L SFRP1 SFRP2 SFRP4 SFRP5 SH3GL3 SLC18A1 SLC18A3 SLC20A1 SLC39A14 SLC6A2 SLC7A9 SLC9A2 SLITRK5 SOCS1 SOCS3 SOX1 SPINK4 SPOCD1 SST ST6GAL2 SULT1A1 SULT1C2 TAC1 TAL1 TAMALIN TCEAL7 TCF4 TCIM TEK TERT TFF2 TFF3 TFPI2 TIAM1 TIMP3 TINAG TJP2 TLR4 TMEM139 TMPRSS3 TPM1 TRIM15 TRPM2 TSPAN3 TSPAN8 TUSC3 TWIST1 UNC5CL UPK1B VILL VIM VOPP1 WDR64 WNT2 WT1 XBP1 ZNF620 ZNF625
Column: supp_bgw018_Copy_of_Supplementary_Table6.xlsx-Sheet1-Unnamed_1
Caption: Supplementary Data

Paper: PMC4806711
